Gene lists read by software from the paper's tables and supplementary files (Rummagene). Names were converted to human gene symbols, whatever the organism studied; row order is not kept.

Genes (16): SLC25A19, SLC16A1, MTCH2, SLC38A2, SLC2A3, SLC38A9, SLC30A9, SLC35B2, SLC9A1, SLC38A1, SLC1A5, SLC25A1, SLC25A26, SLC2A1, SLC33A1, SLC39A7
Column: main.nxml--SLC
Caption: treatment, other SLCs, such as SLC35B2 or SLC39A7 were not degraded to completion (see **Table 1**)  SLC Amenability to Targeted Protein DegradationSLC1A5SLC2A1SLC2A3SLC16A1SLC38A1SLC9A1SLC38A2SLC38A9SLC30A9SLC39A7SLC33A1SLC35B2SLC25A1SLC25A19SLC25A26MTCH2

Paper: PMC7303955
